Paper: PMC4156523
Source: Rummagene, which extracts columns of genes from supplementary tables. Genes are given as human symbols even where the study used another organism, and not in the table's order.

Column: v1.xml-Table_1-Unnamed_0
Genes (15): NOS2, SRC, CDKN1A, IL1B, CDKN1B, CDKN2A, ERBB2, CDH1, CTNNB1, KRAS, FASLG, MDM2, TGFA, EGFR, TP53
